Paper: PMC5793406
Gene lists read by software from the paper's tables and supplementary files (Rummagene). Names were converted to human gene symbols, whatever the organism studied; row order is not kept.

Column: 12885_2018_4022_MOESM1_ESM.docx-0-Autoantibody; 12885_2018_Article_4022.nxml--Gene
Caption: Serial plasma samples were collected from 200 newly diagnosed BCa patients [**1**]  Table indicating inter-assay coefficients of variability (CV) for the Luminex multiplex immunoassay. Shown are the average inter-assay CV for the autoantibody responses against the 32 TAAs for negative and positive controls. Calculations were measured at baseline (before the start of treatment) using the Luminex multiplex bead platform. (DOCX 32 kb)
Genes (29): AMACR, ANGPTL4, BIRC5, BSG, CALD1, CCNB1, CCND1, CD320, CDH3, CST2, DKK1, EPHA2, ERBB2, GFRA1, GRN, HSPA5, IGFBP2, LAMC2, LGALS1, LGALS3, LRP10, LRRC15, MUC1, MYC, SERPINA1, SPINT2, SPON2, SSR2, SUSD2
